Paper: PMC6829706
Source: Rummagene, which extracts columns of genes from supplementary tables. Genes are given as human symbols even where the study used another organism, and not in the table's order.

Column: e-75-01582.nxml--Unnamed_0
Genes (5): C2, C3, C4A, C5, C6
